Paper: PMC4520011
Gene lists read by software from the paper's tables and supplementary files (Rummagene). Names were converted to human gene symbols, whatever the organism studied; row order is not kept.

Column: 13073_2015_199_MOESM1_ESM.docx-0-Gene
Genes (49): INVS, PCDH15, CARD9, RAX, ADA, DUOXA2, P3H1, PCNT, CRYAB, AGXT, SLC26A4, CCBE1, AK2, LMF1, MYO5A, SDHD, MSH2, PDE11A, SCN1A, GORAB, GBE1, LMAN1, CYP17A1, CP, SERPINF2, MTHFR, FOXE1, SLC39A4, FREM2, IYD, NPC2, CYP2R1, SCN4A, PMP22, KRT10, ITGB4, HFE, NCF1, MARVELD2, MEN1, LCT, SCN9A, SH3GL1, CASP8, BLM, KCNC3, GYS2, SGCE, GALNS
